Paper: PMC12846947
Source: Rummagene, which extracts columns of genes from supplementary tables. Genes are given as human symbols even where the study used another organism, and not in the table's order.

Column: Table1.xlsx-1a-Gene_name; Table1.xlsx-1b-Gene_name
Genes (139): ABL1, AFF1, AFF4, APC, ASH1L, ASXL2, ATF6, ATF7IP, ATRX, BACH1, BARD1, BCLAF1, BRCA1, BRCA2, BRD7, CASP8AP2, CBX8, CDC5L, CDK12, CENPT, CHAF1A, CHAF1B, CHAMP1, CHD1, COIL, CTCF, CUX1, DDB2, DDX20, DEK, DOT1L, DPF2, DTL, E2F8, EP400, ETS1, FIP1L1, FLI1, FOXK1, GTF2F1, GTF3C1, GTF3C2, HDAC7, HIVEP1, HIVEP3, HJURP, HMG20A, HMGA1, INTS12, IRF2, JUNB, KAT6A, KAT7, KDM3B, KMT2A, LEO1, LMNA, LMNB1, LMNB2, LRRFIP1, MAZ, MCM2, MCM7, MEF2A, MEF2C, MEF2D, MGA, MTA1, MYBBP1A, MYBL1, NCAPH2, NCOR1, NCOR2, NFAT5, NFIC, NFXL1, NPAT, NPM1, NR3C1, NRIP1, NSD2, NUFIP1, NUP98, ORC1, PALB2, PHF20, PML, POU2F1, PSIP1, PYGO2, RB1, RBL2, RBM15, RBM17, RERE, RLF, RUNX1, SETDB1, SIN3A, SKP2, SNIP1, SOX9, SP2, SPEN, SQSTM1, SRPK1, SSRP1, SVIL, TAF3, TAF7, TBC1D22A, TBX3, TCF12, TCF19, TCOF1, TERF2, TFDP2, THRAP3, TOP1, TP53, TP53BP1, UHRF1, WIZ, XRN2, YAP1, YBX1, YY1, ZBTB7A, ZC3H11A, ZFP91, ZFX, ZMYND8, ZNF148, ZNF316, ZNF318, ZNF395, ZNF574, ZNF624, ZNF740

Column: Table2.xlsx-S2-symbol
Genes (62): ADD2, AHNAK, AKAP12, C9orf78, CLASP1, COPG1, CWC22, DICER1, EGLN1, ERRFI1, FLII, FZR1, HRH1, IL6ST, IRF2BP2, LRRC47, MAP1B, MARCKS, MEPCE, MICALL1, MPRIP, NDEL1, NDRG1, NEXN, NIFK, NOP58, NR3C1, NRCAM, NRIP1, NUCKS1, PAXX, PHKB, PHLDB2, PLEC, PPP1R18, PRR5L, RBL1, RBM15, RGL2, RIOK2, RNF4, RPS6KB1, RTN1, SACK1G, SELENOS, SF3B1, SIPA1L3, SLAIN2, SPAST, SPECC1, SRRM2, STAMBPL1, STK17A, STK39, SYNM, TACC3, TCEAL1, TRIM33, UBAP2L, YRDC, ZC3H4, ZNF638
